Gene lists read by software from the paper's tables and supplementary files (Rummagene). Names were converted to human gene symbols, whatever the organism studied; row order is not kept.

Genes (193): ABCC1, ABHD17C, ABHD2, ABHD5, ADAM12, ADAMTS7, AHR, AK4, ALPL, AMPD3, ANGPT1, AP1S2, AREG, ARG2, ARID3A, ASS1, BMP4, BMP5, BMP7, BTC, BTG3, CACNA1D, CASP3, CBL, CDC42EP5, CEMIP, CENPL, CFB, CHD7, CHL1, CKAP4, CLN5, COX17, CP, CPM, CREB3L1, CSGALNACT1, CSTB, CXCL14, CXCL2, CXCL3, CYTH1, DDAH1, DDIT4, DLL1, DRAXIN, DUT, E2F4, EAF1, EIF2AK3, EREG, ERN1, FAM110C, FDPS, FEM1B, FGF7, FKBP11, FLCN, FRZB, GALNT2, GAPDH, GDPD2, GFPT1, GK, GLRX, GOLT1B, GRAMD4, GSKIP, HGF, HGS, HMGA1, HS3ST1, IER3, IFITM1, IFITM2, IL11, IL13RA2, IL1RN, IL33R, LAMA1, LCN2, LDLR, LIPG, LIPH, LMO4, LOXL2, MAB21L3, MAGED2, MBOAT7, MCTP2, MED24, MEDAG, METTL9, MMD, MPPED2, MPZL1, MTSS1, NCAM2, NECTIN2, NHERF1, NPPC, NR1H4, NREP, NRG1, OAF, ORAI2, P2RX4, PAG1, PAPPA, PAPPA2, PDE4D, PDE5A, PGK1, PHACTR4, PHLDA1, PIEZO1, PKM, PLA2G4A, PLD6, PLSCR1, POLR1B, PRDM1, PRDX5, PRKCD, PROCR, PRXL2A, PTGER2, PTGFRN, PTGS2, PTPRK, RBM47, RBP1, RDH10, RFTN1, RGS16, RIPK3, RNF125, RPL28, RUNX2, SDC1, SERINC5, SERPIND1, SERPINE2, SGPL1, SH2B2, SH2D4B, SH3BP2, SLC10A3, SLC16A1, SLC23A2, SLC25A37, SLC2A13, SLC39A14, SLC39A8, SLC5A3, SLC6A5, SMOC1, SMOX, SNX7, SOD2, SOX9, SPINK5, SQLE, SRP68, SRPX2, STK17B, STOM, STOX2, SV2B, SYT13, TEAD1, TENM3, TGFB1, THAP6, TM4SF1, TMEM108, TMEM238, TMEM252, TMEM97, TNFRSF9, TNFSF11, TNIP1, TRMT44, TRPA1, TSPAN6, TTC39B, TTC39C, VAV3, VPS37C, WIF1, YBX1, ZC3H12C, ZNRF1
Column: 41467_2021_22450_MOESM4_ESM.xlsx-Sheet1-Unnamed_1
Caption: Since many of the genes enriched in IL-**1**  Supplementary Data 1

Genes (139): ACSL4, ALCAM, ALPL, AMPH, ANGPTL4, ARL4C, BDKRB1, C1QTNF7, CCN4, CD14, CD80, CDC42EP5, CDYL2, CEMIP, CHRDL2, CHST11, CHST15, CLCF1, COL12A1, COL18A1, COL3A1, COL4A1, COL4A2, COL5A1, COL5A2, COL5A3, COL7A1, COTL1, COX6B2, CP, CRLF1, CRLF2, CSF3, CSGALNACT1, CTSC, CXCL13, CXCL5, CYP7B1, DCLK1, DIO2, ECSCR, EDIL3, F2RL3, FGF10, FGF2, FKBP10, FSCN1, FXYD5, FZD1, GJA1, GLIS3, GPM6B, GPR176, GPR68, GPR84, GREM1, GSAP, GSTO1, HIF1A, IGFBP4, IGFBP5, IL18RAP, IL1R1, INHBA, ISL1, ITGAV, LAMA1, LAMB1, LGALS1, LGI2, LIF, LIMD2, LOXL2, LRRK2, MAPK7, MMP10, MMP12, MMP13, MMP2, MMP3, MT3, NDUFA3, NXN, P3H1, PAFAH1B3, PAPLN, PAPPA2, PCDHB14, PDPN, PET100, PI15, PLA1A, PLAUR, PLK2, POPDC2, PRR16, PRRX2, PTGES, PTPRE, PTPRN, RERG, RGS2, RHBDF2, RHOD, RNF149, RNF180, S100A4, SAA1, SAA2, SAA2-SAA4, SAA4, SDC1, SDK1, SFRP1, SLC16A6, SLPI, SOD3, SPON2, ST3GAL1, STAT5A, STC1, STING1, TBX4, TIMP1, TMEM119, TMEM150B, TMEM190, TMEM45A, TMEM86B, TNC, TNFAIP3, TNFAIP8, TNFRSF11B, TNFRSF9, TOX2, TSPAN14, VCAM1, VCAN, WNT5A
Column: 41467_2021_22450_MOESM4_ESM.xlsx-Sheet1-Unnamed_2
Caption: Since many of the genes enriched in IL-**1**  Supplementary Data 1

Paper: PMC8052408
